Paper: PMC8479516
Source: Rummagene, which extracts columns of genes from supplementary tables. Genes are given as human symbols even where the study used another organism, and not in the table's order.

Column: mmc4.xlsx-Table_S2-Unnamed_1
Caption: Table S2
Genes (6): IDE, NPC2, CRTC3, RAB7A, CTSL, CTSB
